Gene lists read by software from the paper's tables and supplementary files (Rummagene). Names were converted to human gene symbols, whatever the organism studied; row order is not kept.

Genes (3): PCSK9, PCSK5, PCSK7
Column: ci4c02293_si_001.pdf-4-PC2

Paper: PMC12004513
